Gene lists read by software from the paper's tables and supplementary files (Rummagene). Names were converted to human gene symbols, whatever the organism studied; row order is not kept.

Genes (1210): SLC4A7, POLR2L, TP73, PTP4A1, ELL2, CD37, MTM1, MMP15, VGF, GAD1, COXFA4L2, SIAH1, ETS1, ZNF395, AMIGO2, GDF6, TUB, SBK3, IL12A, STOX1, ICOSLG, SLC6A15, EGR2, FAM13B, TXNL4B, PRDM8, CEBPB, BTG1, SYBU, HPDL, CBLC, H2BC8, H3C14, SLC31A1, SUFU, BICDL1, BIRC3, PEX11G, CYP4F11, YPEL5, SLC3A2, DLGAP2, PRKCD, RIMBP3, RIMBP3C, HMCN1, SOWAHB, TRIM34, USP2, VCX3A, RND3, PLK3, CDCA7, TAS2R20, GNAZ, SACK1D, IGSF3, CFAP70, CFAP44, MPP7, RSPRY1, TMEM37, INTS12, IRS1, PPP2R5B, IGDCC4, RNF144B, MINAR1, ZSCAN21, CORIN, TFRC, CHST13, WNK4, MAP3K11, ERVW-1, TBX15, TNS4, OVCA2, SLC25A45, GRM2, ADPRHL1, RUNX2, CLEC2D, KCNN4, FAM151A, HOOK1, RASGRP3, CCDC8, IL17RE, UTS2B, KCTD21, CDC42EP3, NIM1K, H2AC6, GPCPD1, HRH2, METTL25, LPCAT1, DUSP1, BEX2, PLEKHG1, PTGER1, BDNF, SALL2, PCYOX1, GARS1, HAPLN2, H4C14, KATNAL2, TMEM191C, RNF207, FAM110A, MGAT5, TRIM36, UBA7, RTF1, NAALAD2, FRG2B, ZNF853, ARHGEF2, ACER2, HDAC9, CEBPG, LGALS3BP, RPA1, TP53TG3C, ELAC1, RGS1, EPB41L1, MARCKS, ARRDC3, HERPUD1, ODAD4, SLC25A1, ANKRD33B, NKAIN3, B4GAT1, PHC2, INPP5A, PHTF1, DRC2, DRC10, MAGEE1, ARHGAP29, ZHX2, FANK1, SBSPON, CABLES2, ORC1, DNAAF4, LRP8, PSG1, ARL2BP, DPF2, CDC42EP4, ZFP62, NR1D2, AFAP1L2, PCDH10, GPC3, BCL2L2-PABPN1, OSBPL5, EBF1, KIF24, NIPAL1, UAP1, TLR6, ZFC3H1, GDPD3, CYBC1, SMN2, RNF41, MYO10, DNAH1, H3C15, ARHGAP42, RHPN2, CFAP184, CORO2B, ATF7-NPFF, SELENBP1, RGS12, ARHGEF40, KCNAB2, ST3GAL2, ZNF792, GTPBP10, STX11, PPM1M, DRC9, NAPEPLD, DPYSL5, MYT1, EPHA7, NR3C1, DNAH7, FGD5, TIMM9, C20orf204, NCOA3, EPDR1, SEPTIN8, HUS1B, TFAP2C, MKX, ANKRD28, DNM3, PEX39, TCFL5, ARHGAP30, H2BC26, SLC27A1, CHST4, TRPM6, IGSF9, PSPH, CALCB, TRIB3, ZNHIT6, PCDH12, IFT54, TNS1, SMAGP, EREG, GATA3, ASF1A, IFRD1, NBR1, SHQ1, TNIP3, PGF, BIRC2, PEA15, RGS9BP, ZC2HC1C, SNX24, HMGCL, KCNA7, ATP5MC1, YY2, STC2, UPP1, SMIM14, LRFN1, RASSF4, SH2D7, ZNF804A, CREB5, PARD6B, HTR7, PFKFB4, HSPBAP1, SLC7A1, MEST, RPA4, ZNF165, STEAP3, CNGA1, SEMA3F, TMPRSS6, NAP1L5, BTN3A3, PHLDA1, MIS12, ANKRD45, SPACA6, ZFYVE21, DBNDD1, PMEPA1, ANKFN1, XBP1, LRGUK, TSLP, TRIML2, MAFF, GAS6, RASGRP1, ARG2, PLCXD2, CCNI2, KCNK13, SAT1, PFKP, UFSP1, PCDH7, ACAP1, H4C12, FGF21, DIO2, SLC44A1, SULT1A1, GPR20, MAPKAP1, SPX, MAEL, ZBTB34, PLIN1, NT5DC2, ZNF747, TEAD1, SEPSECS, MITF, RP2, EMX1, CCDC146, LRRC20, PLEC, ARHGAP31, ZNF688, COL3A1, TSSK6, TCAF1, TMSB15A, CFAP206, LOC128125822, B3GALT9, CD40, MTMR12, FAM110D, SHC2, NLRP3, HES2, ACTL8, GATA2, CLDND1, MID1, MBP, H2BC15, CNEP1R1, ID3, C15orf62, JCAD, PCLO, SLC5A3, ADM, SLC61A1, BACH2, CCNB3, ATP10A, RASSF9, CIITA, FAM167A, DYNC2I1, CYP27B1, MBNL2, KIAA0319, PAPPA, OAS1, H3C10, CEMIP2, CRIM1, PPFIA4, ZDHHC12, EEIG1, CDC14A, BARHL2, CHMP1B, B3GNT9, COLQ, CISH, TRIO, CEBPD, ARHGEF28, TCHH, EVX2, SULT1A3, PLA2G4C, SH3PXD2B, GPRASP3, NLRP10, S1PR5, EPG5, PSG11, RSRP1, NFKBID, PDE11A, MYO7B, ERCC6L, LOC124902694, ADPRM, GADD45A, DDTL, PBX4, FST, PRELID3A, CLIP2, LRCOL1, P2RY11, C6orf47, GALNT17, CLIP1, SLC7A11, GSDMB, CAMK2G, MANSC1, TMEM14A, RIOK3, ZNF469, FHIT, PKD1L2, BCAM, MSTN, GBX2, DGLUCY, ACACB, MYO9B, RRBP1, AJM1, HS3ST3B1, SLC12A6, TNFRSF12A, MLKL, FZD4, P3H2, KLF6, ZFAND3, TXNRD1, CASP6, DNALI1, RET, ISM2, TCTN2, DRP2, PIR, H2BC7, HSPA5, SCAND3, HES1, RPRML, TUBB4B, KLF4, CARHSP1, ADSS1, ZNF503, ZNF671, PLEKHG4B, KCNQ2, MYOM1, ASPM, LMTK3, MCM6, RRP12, TNS2, MAFK, DRC3, REC8, CDH23, GPC6, CD163L1, TMEM178B, RNF113A, SNTB2, OTOP2, C1R, OAS2, CLXN, TLR1, MAN2B2, ESPNL, TICRR, GNG4, KANK2, CRY1, MAGI2, CAMTA2, E2F7, CCNB1IP1, LAG3, CHAD, OVOL2, GDAP1L1, ARMC2, PARD6G, SH3BGR, C1QTNF3, SLC30A1, DSEL, RASSF7, ZNF823, NDRG1, JUNB, CEACAM1, GAB2, GMNN, BDKRB2, NKX2-2, HARBI1, TIMM23B, ALOXE3, GALNT2, ZBED8L, ULBP1, ELOVL7, KLHDC7B, NAT1, TRIM55, ADORA1, MDK, VWA1, DCAF4L1, ELAPOR2, AMER1, LRRC3, PPP1R26, PLIN2, C1QL1, CMTM1, MLEC, HLX, GABRG1, DFFB, PIM2, POP1, LYG1, SYNE1, SRSF1, RCBTB2, SPNS2, ALDH1L2, NECTIN1, ZDHHC23, KLF5, CELF3, SAMD15, ZFP36, NOS1AP, BHLHE41, DTX4, AGAP5, LUC7L, PNMA2, TFEC, MPZL2, LPAR2, HMX3, SPSB2, FGF2, LRATD2, PLAAT4, CFAP47, FAHD1, NKPD1, TUBB4A, IFIT1, RBM24, CDC42BPG, ZNF23, PWWP3A, KLF15, CPA4, ARMCX5-GPRASP2, PRDX1, SLC25A18, TBCD, ARTN, DNAJB1, TENT5C, SIK1, LATS2, P2RX6, MDP1, ATXN3L, KLF14, DDX23, TEX19, TFE3, TMEM59L, PIERCE1, GPR157, MMP21, LRRC45, EGR1, HACD4, PPP1R15A, AOX1, ENTREP2, C2CD2, CHAC1, CDH26, CYP26A1, IGFLR1, DHRS2, CCL20, H2AC11, SMOX, POU4F1, TEN1, PCNA, UFM1, PANK1, ACSS1, GAS1, ITIH4, ATF3, GCNT3, LRIG1, LRRC69, SHPK, BAALC, DAW1, SRGAP3, PLEKHH2, SH3TC1, TIMCC, COL12A1, FGFR3, LTB, IFT27, FLVCR2, GLRX2, BCORL1, TTC12, LRIG3, HOXB6, HSPA1B, LRRC39, IGFBP3, SORBS2, NHSL3, JMJD1C, ADHFE1, PHLDB1, APOL2, PRKACB, DKK3, LGALS9, ACOT11, GPR155, TTLL13, SLC30A8, HSPA8, LRIT3, H1-10, TMT1B, RBMS2, MRTFB, MFAP4, CNTF, POP5, RRP36, BRICD5, BCL6, ZNF10, ABR, SEC14L1, HILPDA, MYL5, MYPN, WFS1, C7orf57, CDKN2B, PFKFB2, CFAP61, GPR22, ZNF697, CTH, CYP1B1, LIMA1, CACNA1A, EPPK1, IQCE, KCNC4, RAB40B, DRC5, TBC1D16, C2orf78, PRR4, SLC9A6, GLB1L2, TM4SF19, MICALL2, CNST, RP9, CYP27A1, APOC1, RAB36, MYORG, SIPA1, C20orf144, CPSF6, PELI2, DAAM2, FUT1, PCYT2, NTSR1, PLPP6, H3C6, E2F1, ZSWIM2, TM4SF1, NES, CABP1, RGCC, RAB3B, FAM227A, CNTNAP3C, KRT15, COLEC12, ONECUT3, ST6GALNAC5, EMP2, SLC22A11, NRXN1, GIT1, SUN3, DNAJB9, CYSLTR2, PLCB4, PLA2G3, ZPLD1, DYRK1B, GPRIN3, IFI16, RABL2B, FGF5, EBI3, APOL1, LBX2, MIS18BP1, AXIN2, USP6, FHOD1, TMEM209, PLEKHO2, SPON1, MYO1H, MAML2, CCK, RAB26, DHRS9, NKX1-2, CAGE1, FAM241A, H2AC14, RAPH1, NUTM2D, NFKBIB, NEB, PTPDC1, ARPC4-TTLL3, NUPR1, KHK, CASTOR2, ZNF214, DLG2, PLA2G4B, NPIPA5, WNT9A, UNG, LIF, STING1, MCM10, IVNS1ABP, SCHIP1, NCEH1, PKD1, ZG16B, TRPV1, EIF1B, VASN, CRADD, LUC7L3, CLDN16, KIAA2013, FILIP1L, ALYREF, FHL2, C1S, CALHM4, BTN3A1, LFNG, GSKIP, TEX13C, NLRP9, SLC6A16, ACP5, PASK, RASA4, MGAT4A, SLC2A12, SYNE3, COL21A1, MMP1, SERPINE2, FGF1, RAB7B, HRK, TAGAP, IL31RA, MBOAT2, ACSM4, PLEKHB1, LOC102724428, HKDC1, TMEM86A, HSPA1A, PTPRR, SUOX, NR2F6, CMPK2, SH3TC2, GPRC5B, FAM167B, PLB1, TBX19, GTPBP2, TBXA2R, KIAA1549L, H2BC11, CXCL8, ESRP1, CAVIN2, GPR162, FLCN, DPYSL3, SLC43A1, SGPP2, IRS2, NUTM2A, ENTPD7, EFR3B, HMOX1, RAPGEF2, CCR10, CYB5R5, THY1, SLC2A3, GPRC5A, IGIP, ARHGEF4, H1-4, COL6A1, TRPV4, NPIPA7, HHIP, PLAC8, NEURL1B, XAF1, LGR4, FOXRED2, IQGAP2, TMED7-TICAM2, CABIN1, B3GALT4, HLA-F, HTRA3, RPGRIP1L, NUAK2, HSCB, EN2, NFIL3, FRMD6, PRXL2B, RNASET2, LIME1, FXN, RPS6KA2, IGF2BP2, IFT46, PSG9, THBS1, MAN1C1, CSPG4, AGAP2, PCDHB7, CCDC160, SSH3, PTGS2, UNC5CL, TCEANC, NUTM2B, CDKN2C, ZNF274, PRSS23, SHISAL1, NR4A2, ATAD5, ARID5A, TTYH1, IL1RAP, PSG3, MIDN, PRIM1, PDCD1LG2, GMEB2, C1orf115, IGFN1, TAF4B, CYP46A1, TAS2R31, CST1, ENO2, SLC15A2, IL20RB, H4C15, INPP4B, LRRC8A, CBX2, KBTBD8, TMEM88, UBE3D, ANKRD27, CSRNP3, C5orf15, ELF1, CDON, NT5E, TMOD2, AKNA, ZSCAN12, MAST3, SPRY4, ID1, PGBD5, RUNX1, SGK1, H1-2, IL18, VASH1, ZCCHC24, ZNF563, SDC1, PCDHGA4, TP53INP2, CALD1, SESN2, PGBDF, KLHL25, TMEM268, IRF2BP2, GRHL1, CALCR, IL33, NR4A3, SLIT1, AKAP6, PEX5L, GRID2IP, MYOT, ACP4, H2BC5, VSTM4, DNAH11, NGFR, H2BC18, NFKBIL1, MNMIP1, CHAF1A, H3-7, MXI1, DNAJA1, IRX4, TAF5, BMP8B, ASB5, SAMM50, NOCT, PIK3R1, EIF4A1, GRIN2B, HAPSTR2, EID3, PMFBP1, IL33R, ZNF519, RAPGEF4, RHOB, POLD3, PLEKHA4, CCDC174, IER5L, EDN2, ARRDC4, CD55, SLFN5, TNFRSF9, TRHDE, IDNK, CSPG5, PIDD1, RAB39B, TAF13, TMEM198, RALGPS1, WNT2B, CLEC2B, KICS2, MAP1A, TTC1, DNAJB2, GALNT12, SPATC1L, ZNF711, C3orf80, KCNMB4, SOCS2, ABCA9, RGS2, TFEB, SLCO2A1, CCNE2, DSCC1, ZNF777, EFNA4, CORO6, C1orf226, SLC27A6, AVPI1, ACHE, BEST3, GIMAP2, KHDC4, ARL4C, KIAA1755, AKT1, BLTP3A, CDKN1A, PPARA, KCNH3, EGFL8, SKP2, RASGEF1A, PRDM13, SNRNP40, PEAR1, TAF7, PLEKHA2, COL24A1, GLMP, SIPA1L3, SEMA7A, H1-0, SYNM, RUSC2, KCTD20, DDR2, SLC16A3, ITPKA, GPAT3, H2AC25, TSC22D3, EDIL3, ZNF112, SERPINE1, TNFRSF11A, FKBP11, PADI2, NR4A1, MAP1LC3B2, PLXDC1, MEX3A, CCDC80, SLC22A31, GET1, ABTB2, ENAM, CGNL1, VSTM1, SRRM1, TIMP2, ADM2, GVQW3, CASP7, NABP1, ZNF785, DLC1, SPATA6L, P2RY12, EDARADD, GLB1L3, LCP1, TNFRSF25, YRDC, PPP1R1C, RWDD2B, AFAP1, JUN, SAMD4A, CRMP1, ANXA10, DUSP8, INHBE, TXNIP, PDE8B, SLFN12, FOXO3, SLC38A12, HDAC5, GPLD1, KLHL3, LOC102723996, CYP2U1, PCK2, PTHLH, IL11, CCDC88B, CCNB1, CITED4, H2AC13, TMEM269, ERN1, STOX2, USP35, ZNF462, DTL, ARL14, GLIPR1, RAB3D, VEGFD, CCR5, H2BC21, TAS2R43, CD24, SFMBT2, GPRIN1, CLDN18, CACNA1G, SEPTIN2, NLRP1, CYP4A22, AKR1B10, PSG8, TTLL3, DLX4, STARD5, SLC9A8, ELOVL6, RHOH, CASQ1, FAM111B, NFE2, SHISA9, CCDC71L, TMEM117, DYNC1I1, DNAH14, ERAP2, SLC2A14, C2orf66, TMEM191B, GABRD, MSANTD3, ZFP14, NOAZFP, ATP2B4, INSIG1, AMMECR1L, GDNF, JADE2, CDH13, MAMSTR, ADGRD2, CHIC2, LRRC26, SCARA3, VASH2, CDH2, CD79A, LGI2, CCNP, DAG1, MAP1LC3B, CTDSPL, DNAJB13, CCM2, BAIAP2L2, ASB16, ISLR2, ZIC5, SRSF2, FNDC1, FBXO42, MAL2, SPP1, TUFT1, RAP1GAP, UACA, RGS16, PIK3CD, DDX17, CEP162, DUSP2, CHRM5, SPHK2, MAP3K7CL, H4C8, RASSF5, EVC, MXD4, SRGAP1, C11orf68, ZNF169, FYN, H1-3, PRR22, SLC43A3, SLC49A4, GEM, ARHGAP9, FAM222A, BRD3OS, IL22RA1, ZNF425, PALMD, TIPE1, RNF217, SH2D5, C10orf143, MUC3A, MMP19
Column: 12943_2024_2051_MOESM15_ESM.xlsx-Table_S5-Supplementary_Table_5_Differentially_expressed_genes_of_the_RNA-seq_shPFKP_LIU-LSC-1_cells_vs_shSc_LIU-LSC-1_cells

Genes (1211): CNTF, DKK3, KLHDC7B, ZNF274, SUFU, CMPK2, PCDHB7, SLIT1, NGFR, HSPA1B, CTH, GRHL1, PRDM13, CALD1, VGF, DLGAP2, TLR1, CASQ1, MAPKAP1, ZNF169, BTN3A1, NUTM2A, ZNF777, GATA3, PEX39, DIO2, MMP21, PPM1M, BEX2, DLX4, CFAP206, TUB, SPATA6L, RAB26, C1S, ZNF519, ZDHHC12, KCNA7, SHPK, TSC22D3, FYN, BHLHE41, VWA1, GAS1, COL24A1, PALMD, E2F1, FAM227A, SYNE1, FKBP11, H3C14, BCL6, EIF4A1, MID1, GADD45A, H2BC26, MAMSTR, POU4F1, CHIC2, SRGAP1, PLA2G4B, KIAA1549L, ZNF697, SLC27A1, VCX3A, SULT1A1, LRGUK, GNG4, AFAP1, ERVW-1, TMT1B, RAB3B, FAM167A, PRKACB, CDKN2C, KCNMB4, IFT46, PLAC8, LGALS3BP, TMEM37, IGSF9, TBCD, DNAJB9, EPB41L1, C6orf47, HLA-F, PRR4, UPP1, PKD1L2, ARMCX5-GPRASP2, MTM1, KLF5, TRIM34, PTP4A1, MXI1, C7orf57, HOXB6, PHLDA1, COLEC12, STARD5, ORC1, TNFRSF25, HUS1B, RGS9BP, TNFRSF11A, NLRP10, MBP, AXIN2, LRP8, CHMP1B, PLEKHH2, DUSP8, TBXA2R, TFAP2C, MYT1, PTHLH, PAPPA, ADSS1, FAM167B, NOCT, MCM10, GAD1, MDK, DYNC2I1, C10orf143, ENTREP2, EPPK1, MIDN, BARHL2, COL6A1, FUT1, SPX, CCDC88B, CNEP1R1, CCR5, FZD4, TMEM14A, SESN2, ENO2, FANK1, CALHM4, ZDHHC23, ARHGAP42, UFSP1, SLCO2A1, CSPG4, SBSPON, ID1, TFEC, LIMA1, BDKRB2, HMCN1, TSSK6, CORO2B, SLC9A8, SMOX, KIAA2013, NUTM2B, KLF15, UAP1, TMEM198, BAIAP2L2, TBX19, H3-7, C11orf68, RHPN2, H2BC11, ZNF112, TP73, MAFF, GSDMB, GALNT12, SRRM1, PLB1, ITPKA, PTGER1, GRIN2B, SPACA6, EIF1B, FAM110D, RP9, INTS12, DNAJB2, DHRS9, H3C15, PPP1R1C, NR4A1, CYP46A1, CRY1, DAAM2, CORIN, PBX4, CCNB1IP1, IGF2BP2, RPRML, TEX19, NKX2-2, RASGEF1A, CCM2, TLR6, PASK, POLD3, PCLO, RRP12, DDX17, MAP1LC3B2, MAML2, GPR157, FRMD6, PLCB4, NIPAL1, TICRR, SLC2A14, EMX1, SIPA1, TCEANC, BTG1, SNTB2, FAM110A, ATAD5, SDC1, AGAP2, MMP1, ZNF10, CXCL8, C2CD2, ARID5A, SRSF1, PEAR1, LRIG3, PCYOX1, PLEC, AKT1, RBMS2, HDAC5, CDKN1A, NLRP9, RET, BRD3OS, ELOVL6, MAST3, SIAH1, HS3ST3B1, AJM1, HTRA3, ZFP36, HES2, ZNF395, MYO1H, TRHDE, SH3PXD2B, SHISAL1, GPR155, DAW1, SEMA7A, CD24, MAEL, DYNC1I1, NR3C1, SRGAP3, TRPV4, ACER2, POP5, CCNE2, C2orf78, IL1RAP, OAS2, EN2, MINAR1, MPZL2, CEBPG, TMEM209, PHLDB1, CNST, RAB7B, ELL2, SLC30A8, PMFBP1, C2orf66, LUC7L3, USP6, DBNDD1, EMP2, CCDC80, CLDND1, ASB16, CCDC160, ZNF747, LFNG, CCNB3, EID3, DNAH14, GRID2IP, RGCC, MEX3A, C1orf226, HMOX1, CFAP184, TEAD1, TIMP2, SIPA1L3, SLC25A45, USP35, DRP2, DUSP2, SIK1, LIF, HAPLN2, FGFR3, DSEL, PARD6B, CLIP1, OVOL2, GPRASP3, OTOP2, SEC14L1, PCYT2, CYP27B1, DNAH7, C1QL1, CCDC8, TIPE1, SCAND3, TAS2R20, MYO9B, SELENBP1, IQCE, IFRD1, ATP5MC1, H4C15, CD40, RAB40B, TAS2R43, IL31RA, SULT1A4, VSTM4, NPIPA5, TEN1, RGS1, PLEKHB1, RCBTB2, ARPC4-TTLL3, RASSF9, SPON1, GPRC5B, RIMBP3, ATXN3L, FXN, CD37, CYSLTR2, DLC1, NUAK2, PTPRR, HRH2, AKNA, E2F7, SMIM14, PSG1, ARHGEF2, LRFN1, RWDD2B, SLC61A1, JCAD, HSPBAP1, NKPD1, RUSC2, TRPV1, NAP1L5, TNFRSF12A, IL17RE, CIITA, H1-4, TCTN2, CHAC1, UBE3D, SLC9A6, CORO6, H1-0, ELAPOR2, SLC5A3, SLC4A7, EFNA4, NFKBIB, UNC5CL, DNAJB13, ARMC2, PFKP, TAF7, TCHH, RBM24, MAN2B2, HSPA8, ESRP1, PRXL2B, SEPSECS, ARL4C, GPRC5A, DSCC1, RPA1, HACD4, AKR1B10, EREG, BDNF, KLF6, TNS2, GET1, SPATC1L, RSPRY1, ZFYVE21, DNALI1, MBOAT2, GALNT17, ADPRHL1, C1R, RASGRP3, SORBS2, LRIG1, CDC14A, CNGA1, DDX23, NLRP3, CAVIN2, PCDH10, SFMBT2, TMEM268, DCAF4L1, PIR, RNF217, FGF2, SLFN12, PPP2R5B, CEBPB, PLEKHA4, H2BC18, C15orf62, GPR162, ADPRM, H2BC5, CDC42EP3, ARL14, MICALL2, GDPD3, TMEM86A, REC8, NAT1, LRRC26, C20orf144, CLEC2B, CELF3, EVC, LATS2, CACNA1A, SLC30A1, ST3GAL2, KCNAB2, THBS1, CDCA7, ARHGAP29, CGNL1, EDN2, CALCR, ZNF462, TP53INP2, HSPA1A, DDTL, ABCA9, NLRP1, SLC7A11, ZHX2, PCDHGA4, ASB5, PPP1R15A, LGR4, ACHE, MAGEE1, IGFBP3, TMOD2, GDF6, ACACB, HDAC9, POLR2L, DDR2, CDC42BPG, COL12A1, SH3TC2, PLXDC1, PRDM8, SMAGP, GAB2, ARHGEF4, RIOK3, BIRC2, CSPG5, TIMCC, PLEKHA2, RUNX2, TFRC, LGALS9, NES, KCNK13, FRG2B, TMEM191C, SPRY4, PSG8, AMER1, IL33, TXNIP, PDCD1LG2, CCNB1, CCK, ANKRD45, EEIG1, GVQW3, SBK3, PELI2, H2BC21, KIAA1755, AMMECR1L, GLMP, TTC12, ACP4, DNAH1, HMGCL, CYP4A22, PTPDC1, NFIL3, CASTOR2, NEB, NT5E, STING1, TTLL13, TIMM9, DPYSL5, MTMR12, BICDL1, CD163L1, OSBPL5, H4C14, NR2F6, SLC49A4, ESPNL, SOD2, H2AC19, C3orf80, TAF5, JUN, LPAR2, GTPBP2, PDE11A, DUSP1, FAM222A, ANKRD28, CHAF1A, SEMA3F, DPF2, MAL2, PLIN1, CCNP, IGSF3, EFR3B, JMJD1C, GCNT3, TRIML2, TEX13C, IFT54, FAHD1, PLEKHG4B, MAP1A, B3GALT9, CFAP47, ID3, FLVCR2, CAMK2G, ZNF214, LPCAT1, TNFRSF9, RNF41, OVCA2, ALOXE3, GMEB2, ZG16B, DNAJA1, WFS1, STOX1, GLB1L2, PRELID3A, CYP4F11, CALCB, TRIB3, SLC31A1, ZCCHC24, MAP1LC3B, PGBD5, UTS2B, NDRG1, PLEKHG1, ONECUT3, FGD5, ATP10A, CABP1, CST1, MYOM1, DRC2, CRIM1, JADE2, ERCC6L, RPGRIP1L, TMEM178B, MXD4, GMNN, CHAD, EBF1, PTGS2, CEBPD, DNAAF4, TUBB4A, TP53TG3C, TAF13, DNM3, CDON, EGFL8, FLCN, CEP162, NOAZFP, PPFIA4, TMEM269, RNF207, ZBTB34, STEAP3, YRDC, TFE3, CPSF6, SUN3, KHK, RTF1, SLC3A2, WNT2B, ADORA1, RALGPS1, GATA2, SLC43A3, TAGAP, ZNF804A, SPSB2, C1orf115, NR4A3, ATP2B4, CTDSPL, INPP4B, COL3A1, CDKN2B, FGF21, NECTIN1, CCNI2, RNF113A, C20orf204, H2BC15, GIMAP2, CYP1B1, MIS18BP1, TNIP3, RND3, SLC44A1, PSG3, NCEH1, ACAP1, MEST, SLC6A15, IVNS1ABP, PIK3R1, NFE2, KCNC4, PRR22, PSG11, H2BC8, UBA7, MDP1, ANKRD33B, RNF144B, KCTD20, LCP1, GALNT2, ABTB2, EGR2, CLIP2, LTB, ACP5, EBI3, NBR1, PADI2, SLC2A12, TENT5C, BCORL1, ACSM4, ARHGEF40, PHTF1, CFAP44, MYO10, C5orf15, ANKFN1, KCNQ2, TMEM191B, HLX, PSG9, H3C6, CASP7, LRRC20, MYPN, PIDD1, BLTP3A, GPRIN3, NCOA3, MSTN, CDH13, S1PR5, PPP1R26, ZNHIT6, DTX4, PLPP6, TTLL3, MAN1C1, RHOB, H2AC25, LBX2, PKD1, SACK1D, MYO7B, MITF, SYNM, ISM2, KRT15, ZNF671, H4C12, ZC2HC1C, KLF14, TFEB, INHBE, RAPGEF4, PNMA2, SLC15A2, TM4SF19, PDE8B, ST6GALNAC5, PLCXD2, CDC42EP4, NRXN1, RASA4, ZNF823, BAALC, MKX, H2AC6, TTC1, DTL, HMX3, MSANTD3, METTL25, SNRNP40, ACSS1, P2RY12, CAGE1, GPR22, ZIC5, CRMP1, RUNX1, RASGRP1, RABL2B, C1QTNF3, SLC25A1, NUPR1, ZSCAN12, SCARA3, CHST13, MAP3K7CL, HTR7, DRC10, XBP1, FAM13B, VASH1, INPP5A, H1-3, TMSB15A, SGK1, CITED4, THY1, DFFB, ACOT11, RAP1GAP, PHC2, SYBU, RP2, GARS1, FOXO3, GAS6, LRRC45, GNAZ, DPYSL3, SRSF2, DNAH11, NABP1, ARHGAP31, CYB5R5, IGDCC4, TAF4B, HSPA5, ADM, ANXA10, XAF1, RAPH1, CABIN1, UACA, ACTL8, PEX5L, GEM, KCTD21, KICS2, COL21A1, FGF5, FGF1, P2RX6, CFAP61, SLC22A31, EDARADD, COLQ, MBNL2, MPP7, TMPRSS6, PLA2G3, PRIM1, TRPM6, GPC6, MNMIP1, TRIM36, TUFT1, P2RY11, UNG, KCNH3, GLB1L3, PIERCE1, GABRD, CBLC, NHSL3, PRDX1, FHL2, CDH23, RAB36, PLIN2, ADHFE1, IQGAP2, CCDC174, ACTL10, LRRC8A, FNDC1, MYL5, CD55, SKP2, SUOX, CPA4, CSRNP3, DGLUCY, ADGRD2, BMP8B, ZNF165, TMEM59L, RRBP1, ZNF425, SLC22A11, RAB3D, TXNL4B, GPLD1, TSLP, EPHA7, SLC6A16, GABRG1, SMN2, BCAM, P3H2, H3C10, SHISA9, PARD6G, DHRS2, H1-10, B3GNT9, ODAD4, ICOSLG, HSCB, KCNN4, KHDC4, MIS12, ARRDC3, ZFC3H1, ARG2, PMEPA1, MYORG, TMEM88, AVPI1, RSRP1, GDAP1L1, FAM111B, KIAA0319, SAMM50, ULBP1, GPAT3, MMP15, HILPDA, IL33R, TBX15, H4C8, WNT9A, MARCKS, COXFA4L2, TRIM55, NKX1-2, ZNF688, PFKFB2, ADM2, LYG1, PCNA, FST, CARHSP1, TM4SF1, ELF1, RGS2, FHIT, ARRDC4, FOXRED2, POP1, CLDN18, DAG1, IRF2BP2, CEACAM1, CRADD, GSKIP, CD79A, LIME1, PCK2, H2BC7, YPEL5, IRS1, LRRC3, SGPP2, KLHL3, TMED7-TICAM2, FAM241A, PWWP3A, PSPH, CMTM1, MRTFB, VASN, TXNRD1, TIMM23B, CAMTA2, CBX2, IGIP, ZFP14, FAM151A, IL18, ALYREF, CLDN16, ASF1A, H2AC13, ZFAND3, ZNF503, VSTM1, MGAT5, KLF4, RASSF5, SERPINE1, GDNF, CCDC71L, SLC38A12, CASP6, ATF3, ETS1, CCL20, TRIO, IFT27, SEPTIN8, SHQ1, IL20RB, IFI16, LMTK3, NPIPA7, KIF24, CNTNAP3C, MCM6, PCDH7, YY2, DRC9, RPA4, H2AC18, GIT1, KLHL25, BCL2L2-PABPN1, ZNF23, SYNE3, ENTPD7, ZNF563, HOOK1, VEGFD, ZNF792, APOL1, EPDR1, NIM1K, STX11, NUTM2D, CYBC1, ARHGAP9, TAS2R31, TCAF1, HKDC1, HERPUD1, PLAAT4, PANK1, EVX2, ARHGAP30, SULT1A3, GRM2, NEURL1B, CHRM5, ZNF853, TNS1, ZNF469, IL12A, SAT1, BIRC3, IL22RA1, SAMD4A, DRC3, IDNK, CYP2U1, NAPEPLD, TTYH1, NTSR1, HARBI1, SLC2A3, NAALAD2, LRATD2, ARL2BP, JUNB, CYP27A1, UFM1, PCDH12, IGFLR1, PFKFB4, IL11, CREB5, ITIH4, PPARA, B3GALT4, CACNA1G, FBXO42, H1-2, IRX4, DYRK1B, CDH2, KATNAL2, MUC3A, PRSS23, DNAJB1, LRIT3, SLC7A1, RHOH, NT5DC2, DRC5, ZBED8L, TUBB4B, RAB39B, PIM2, AFAP1L2, PGF, TNS4, AKAP6, USP2, ZNF711, GLIPR1, ATF7-NPFF, CHST4, EPG5, B4GAT1, SPHK2, HHIP, RRP36, CCDC146, CLXN, MMP19, RGS12, GBX2, MYOT, SH2D7, CEMIP2, NFKBIL1, BRICD5, PEX11G, TCFL5, H2AC14, BEST3, HES1, ZSCAN21, SNX24, NR1D2, FILIP1L, SLC12A6, PLK3, KANK2, GPC3, MAP3K11, MLEC, ELOVL7, EGR1, IER5L, ARTN, GTPBP10, PEA15, WNK4, APOC1, PLEKHO2, SPP1, RIMBP3C, KBTBD8, PGBDF, AMIGO2, AGAP5, HRK, ZNF785, SALL2, EDIL3, SH3BGR, GPR20, SLC25A18, ASPM, RAPGEF2, PRKCD, SEPTIN2, LRCOL1, MAGI2, LRRC69, SLC43A1, NFKBID, LGI2, MANSC1, ZPLD1, SH3TC1, CLEC2D, ZFP62, ZSWIM2, GLRX2, RASSF7, MAFK, H2AC11, STOX2, LRRC39, PIK3CD, LUC7L, ARHGEF28, ABR, ISLR2, HPDL, INSIG1, SPNS2, ANKRD27, CFAP70, GPCPD1, SLC16A3, IRS2, TMEM117, RNASET2, SAMD15, CDH26, PLA2G4C, APOL2, RASSF4, NOS1AP, MFAP4, DLG2, RPS6KA2, VASH2, TBC1D16, SHC2, ELAC1, SOWAHB, RGS16, AOX1, SH2D5, CISH, LAG3, ENAM, CABLES2, ERN1, SCHIP1, BACH2, MGAT4A, NKAIN3, ERAP2, STC2, SOCS2, SLFN5, BTN3A3, GPRIN1, CRYZL2P-SEC16B, ALDH1L2, CYP26A1, SSH3, CCR10, SLC27A6, FHOD1, MLKL, OAS1, IFIT1, SERPINE2, NR4A2, IGFN1
Column: 12943_2024_2051_MOESM15_ESM.xlsx-Table_S5-Unnamed_1

Paper: PMC11232239
